Paper: PMC9722497
Gene lists read by software from the paper's tables and supplementary files (Rummagene). Names were converted to human gene symbols, whatever the organism studied; row order is not kept.

Column: IJI2022-1490492.nxml--Gene
Genes (26): COL6A1 SERPINF1 POSTN HAS2 KRT16 KRT1 HIF1A COL1A2 TCEAL1 CNR1 CDH11 COL15A1 ASF1B VCAN COL4A2 ANXA1 LOXL2 EGFR FN1 VIM ACAN COL1A1 COL5A2 KRT7 OGN MAP3K5
